Paper: PMC9456355
Source: Rummagene, which extracts columns of genes from supplementary tables. Genes are given as human symbols even where the study used another organism, and not in the table's order.

Column: ijms-23-10055.nxml--Factors
Caption: sodium-glucose co-transporter type-2 inhibitors (SGLT-2i), immunity-related GTPase M (IRGM) and autophagy-related gene 7 (ATG7) (**Table 1**)  Summary of the effects of various autophagy modulatorsTHirisinH2SmelatoninDA-1241VMP1Nrf2SGLT-2iIRGMATG7CD36LAP3SARS-CoV-2 S
Genes (6): CD36, FNDC5, FUT1, LAP3, TH, VMP1
